Paper: PMC9019506
Gene lists read by software from the paper's tables and supplementary files (Rummagene). Names were converted to human gene symbols, whatever the organism studied; row order is not kept.

Column: DataSheet1.CSV--id
Caption: Click here for additional data file
Genes (119): ABCB1, ABCB11, ABCB5, ABCC9, ADAM10, ADCYAP1, ADH1A, ADRA1B, ALDH9A1, ANAPC1, AP2S1, ARF6, BARD1, BDKRB2, BID, BIRC5, BLZF1, CACNB2, CASC3, CASP7, CCKBR, CD24, CD47, CD82, CDC23, CDC42, CHEK2, CP, CSTB, CTSB, CUL4A, CXCL13, CYC1, CYP11A1, CYP19A1, DCT, DICER1, DMRT1, DOK1, DOK7, DTX3L, DUSP1, EDIL3, EEF1A1, ELK1, ENPP1, EPCAM, ERBB2, FAM162A, FGF9, FGFR2, FGFR3, FIBP, FRS2, FTH1, FTL, FZD5, GATA4, GPBAR1, GSTP1, GTF2I, HDC, HEXA, HLA-DQA1, HOXC6, HRNR, HTR7, IGF1R, IL1RAP, ITGB1, ITGB7, IVL, KISS1R, KRT14, LDHA, MEF2A, MRPL15, MRPL21, MRPL4, MRPS30, MTDH, NANOG, NEUROD1, NOC2L, PIGR, PIK3R5, PKN2, PLCB4, POLR2K, POSTN, POU4F1, PRPF3, PSMC5, PSMD2, RAB13, RANBP1, RBM10, RHO, RIPK1, RPL26L1, RPL28, RPS10, S1PR2, SDHA, SF3A2, SF3B4, SFN, SNRPA1, TAC1, TGFBR1, TLR5, TPP2, TRIOBP, TRPC5, TSC2, TSG101, TYR, UCHL1, USF1

Column: DataSheet1.CSV--Ensemble
Caption: Click here for additional data file
Genes (120): ABCB1, ABCB11, ABCB5, ABCC9, ADAM10, ADCYAP1, ADH1A, ADRA1B, ALDH9A1, ANAPC1, AP2S1, ARF6, BARD1, BDKRB2, BID, BIRC5, BLZF1, CACNB2, CASC3, CASP7, CCKBR, CD24, CD47, CD82, CDC23, CDC42, CHEK2, CP, CSTB, CTSB, CUL4A, CXCL13, CYC1, CYP11A1, CYP19A1, DCT, DICER1, DMRT1, DOK1, DOK7, DTX3L, DUSP1, EDIL3, EEF1A1, ELK1, ENPP1, EPCAM, ERBB2, FAM162A, FGF9, FGFR2, FGFR3, FIBP, FRS2, FTH1, FTL, FZD5, GATA4, GPBAR1, GSTP1, GTF2I, HDC, HEXA, HLA-DQA1, HOXC6, HRNR, HTR7, IGF1R, IL1RAP, ITGB1, ITGB7, IVL, KISS1R, KRT14, LDHA, MEF2A, MRPL15, MRPL21, MRPL4, MRPS30, MTDH, NANOG, NEUROD1, NOC2L, PIGR, PIK3R5, PKN2, PLAU, PLCB4, POLR2K, POSTN, POU4F1, PRPF3, PSMC5, PSMD2, RAB13, RANBP1, RBM10, RHO, RIPK1, RPL26L1, RPL28, RPS10, S1PR2, SDHA, SF3A2, SF3B4, SFN, SNRPA1, TAC1, TGFBR1, TLR5, TPP2, TRIOBP, TRPC5, TSC2, TSG101, TYR, UCHL1, USF1
